Gene lists read by software from the paper's tables and supplementary files (Rummagene). Names were converted to human gene symbols, whatever the organism studied; row order is not kept.

Genes (2297): CD99L2, PSMA6, RPS11, NUDCD2, NEFM, SMC3, ASH2L, ENY2, CPD, SF3B1, PSMA1, GPCPD1, SNRPD1, SRRT, PEAK1, SNX4, GRK6, EHBP1, HYCC2, RECK, MAN2C1, FCHSD1, SNRPD3, MAPK12, NCBP2, IMPA1, HP1BP3, RSF1, DPP10, CAPZB, EPHB1, RAP2A, NAE1, SELENOW, EPM2AIP1, RBBP4, RABEPK, DNER, DPP6, RPL6, SYN1, RIMS1, NCOA5, MAP7, RTCA, SLC25A51, IGHMBP2, CAPZA2, WAPL, VMA21, ABI2, MAP2, BRINP2, AP1M1, DBNL, PIK3CD, AGFG2, DPH5, SEC22B, PSMD11, UPF1, JPH3, LIN7B, PHF10, SNAP91, TCEAL5, ARF4, OSBP, TXN, PAXX, MAT2B, CAVIN2, SOD3, CBLN1, RPL12, HSPA12A, RPL10A, TENM4, SGSM3, ACTR3B, PCLO, CDIPT, TRIM28, DPF2, EIF4ENIF1, XYLB, MITD1, DGKZ, NEU3, WDR37, FRA10AC1, C2CD2, PFDN2, COX6B1, H2AZ2, DGKB, PRSS3, VTI1A, MYEF2, ERCC4, KCTD12, LDHA, SUSD2, PRMT5, TSPAN2, MAP1A, SLC35G2, GDAP1L1, DHX30, GNG4, STK11, PSMB4, SIRT1, SV2B, PRKACA, MEAK7, MSRA, CNOT6L, GAD2, GMPS, POLD2, FNBP1L, LINGO1, ABHD17C, ISY1, TOLLIP, RSPH1, SRPK1, SLC25A44, VAMP3, CYSTM1, RNF141, ZZEF1, SGIP1, GOLGA2, BAX, SPRYD7, DDX6, XIAP, CALM2, KIF2A, CRLF3, ZNF574, RAP1GDS1, CDK14, UXS1, BCAN, PIGB, CX3CL1, ARMC6, EXOC4, KGD4, SENP6, COMMD1, CDS2, ACTBL2, ATP5F1D, CRACR2B, CMAS, PRKAR2A, TIMM9, TPM2, GOLM2, RAB4B, NLGN1, SNRPG, UBLCP1, DMWD, COQ9, STK26, HSPG2, ADGRL1, BCL2L13, KNG1, MFF, RIMS3, LYPD1, SH3GL1, TDRKH, SHH, HAGHL, TMEM131, CCDC6, NAA20, CADPS, CAMK4, PPP4R4, CAMKV, LARP6, PPP3CA, PEX16, DNPH1, SNCG, PECR, RIMS2, TMEM151B, NCLN, UQCRC2, GPM6B, GSK3B, IFT25, HS6ST1, ADSS2, ADGRB2, GRM3, RCC2, CEP170, ENDOU, TENM3, ABL2, PIGQ, RAB2B, OSGEP, OPA1, USP21, MOG, WDR12, DZANK1, FHIT, SORCS1, GNB5, EVI5L, NDN, MFN2, NBEA, NRBF2, OGT, RSRC2, GOLGA7B, ACOT7, OLA1, CCT7, GNAL, GPS1, ADA, TMEM126B, LMO7, OXA1L, RBM39, OXCT1, SH3BGRL3, DGKA, RAB3D, UAP1, RTN4, ATP2A2, ZNF598, CLINT1, GORASP2, TSLIG3C, PJA2, NUP210, VPS52, MOXD1, CDC37, TOP3A, DNAJA2, ARHGDIA, PCDH17, PPP1R7, TIMM29, TIPRL, SMARCC2, PPTC7, OGFR, MTCL2, TULP4, AGO2, SNX30, HPCAL4, HMG20A, FUBP1, NOMO1, BOLA1, TOMM5, SLC30A3, TCERG1, ARID1A, TRA2B, OTULIN, TNR, HGS, GNAZ, CGGBP1, EEF1AKMT1, COL6A1, ANP32E, ADGRL2, MYLK, CDC26, CACNB3, IAH1, RPL18A, UFC1, CSMD1, EPHA4, ELAVL2, RHOC, STXBP5, ANPEP, FMNL1, VPS37B, LINGO3, TXNL1, PTRH2, CBL, WDR24, LAMB2, PEX5, ACTN4, FAM131B, ALG2, KLHL3, TMA16, SSU72, PLA2G6, PDXP, VPS72, PDLIM1, CARS1, CFAP52, RPS6KB1, BCAT1, CAMK2A, PSMA7, CHD8, RASGRP2, HNRNPK, RPL38, CREB1, SFI1, TARS1, ILF2, TIMM44, ACTR10, LY6H, SNAP25, ARHGEF28, RASGRP1, AP4M1, MTDH, PIAS2, PFKL, PPP1R37, NDUFC2, CNST, CYRIA, HNRNPA0, GTF2F1, NECTIN1, DDX42, RBBP7, RELCH, ECEL1, PTPRD, QRSL1, HSPA8, CCDC127, MYH10, GDI1, SF1, PEX6, YTHDF3, PSMA5, STXBP5L, SET, ATP6V1A, LRRTM2, SMARCB1, RNF19B, SHC3, SMARCD1, MTG1, RPS6KA4, ALDH7A1, CAMK1D, TMX2, HIP1R, ALG14, PIP4K2C, KHSRP, EIF4A1, TIMM50, ALPL, PPP1R8, UBL7, TMEM35A, SFXN1, GATC, PTPRZ1, AQR, PGK1, PSME3, PHACTR1, MCTP1, JMY, SNCA, NUDC, DNAJC7, SST, STAMBPL1, REEP6, EIF3G, MECP2, TRPV2, CREBBP, DNAJC11, H1-0, NECAP1, TIMMDC1, ARPC1A, CAPN5, NIF3L1, NUCLEOLIN, SLC25A31, EIF4EBP2, VPS37C, MACROD2, CRK, ENPP1, ITSN1, SYAP1, SH2D3C, TXNDC15, LUZP1, RBMX, H2AX, PPP1R16A, CTBP2, PCSK1N, PPP1CB, PYCR1, LARS2, MCRIP1, CCDC136, VPS36, TXN2, STMN4, FAM169A, EML4, COPS6, SNRNP70, IQSEC1, PID1, SLC24A2, PLXNA1, SDK2, RANBP9, TUBB3, VCAN, VRK1, ACTR2, LUC7L3, VDAC2, YWHAQ, EGR3, SLC35B4, SLC7A5, SEC16A, FXR2, YLPM1, ILDR2, RPTOR, SON, NEFH, NSRP1, RPS15, PPP4R3B, ITPKA, IGSF9B, ANTKMT, SPTAN1, COMTD1, RIMS4, CCT8, UQCRC1, CORO1A, ERGIC2, MRI1, MAST3, GSPT2, ARPC5L, EEIG2, LGI2, PLEKHA1, ABCB11, TRA2A, VPS50, CHD1L, KCNJ6, DNM1L, NSF, CD47, RAB27A, SIPA1L1, SART1, CRIP1, TALDO1, MEST, MINDY2, DCUN1D1, CSPG5, ABCC3, PHB2, PURG, RAB24, MRPL23, STARD10, ATP5ME, STXBP1, MAPK8IP3, MYCBP, MTHFD2L, PDYN, CHCHD6, SLC30A9, NES, DIS3, HPCA, KSR2, RANBP1, OSBPL1A, OPHN1, FRMD4B, KCNH1, RPL26, WIPF2, SAE1, PCMTD2, RPS19, HMGCS1, NACA, PPP2R2D, NCAM1, ANKRD13D, NDUFA5, RPL18, MAP1S, PANK2, DPYSL3, ATP6V0A1, DUSP28, NCOR2, PGP, ATP1A1, SEMA7A, RALGAPB, RIT2, CGN, MYO5B, DIAPH1, RNF220, CDKL5, PLXNA2, TRABD, NEGR1, EML6, PPIL4, NUAK1, BMERB1, TH, RBM4B, RASGRF1, SGSM2, MRPL10, AMN1, CISD1, BASP1, PTPRS, WBP1L, SHANK2, SYTL2, NLGN3, AP3B2, INTS4, DCC, KLHL22, RIC8B, GRIN1, DLGAP3, GOPC, MYO7A, PTPN11, GARS1, PPP5C, THUMPD1, SRSF7, ATG2B, RBM14, SPEN, MRPL50, ATRNL1, SPEG, SDHA, KCNC1, CACNB2, CDH11, RHOB, SRCIN1, P4HA2, IDH3B, SNRNP200, SHFL, MTMR12, RC3H1, TMEM163, NECAB3, EPB41L4B, ACTG2, ZC3H11A, PUF60, ACAT1, SMCR8, PTPN2, SLC2A13, PRXL2B, ATP6V1B2, RNF157, NDUFB8, CAMK2B, CCT3, DOC2A, THY1, TMPPE, DOK6, DNAJA3, MAP6, NDUFA2, DYNC1I2, AGAP3, PLCG1, CWC22, PSMD5, ELAVL1, POLD1, RPL21, TESC, ATP5PO, ADAM22, PHACTR2, HINT3, PLCXD3, ANP32B, PPP1CA, SUPT6H, RBMS3, RIPOR2, PTPRF, CPSF1, DYNLRB1, TECPR1, NPM1, PRDX2, SH3TC1, CADM4, RAB7A, DCP1A, PEX7, DNAH2, UBQLN2, NDUFB4, ALCAM, OMG, MPI, NTNG2, PPP6R3, PACSIN1, PITPNM1, ENPP6, PALM, GTPBP6, HNRNPA2B1, NDUFB11, SPAG7, HEPH, SNRPA, PAFAH1B3, PIP4K2A, TBC1D16, PTPN5, SCAMP1, CROCC2, PIN1, EIF4G3, PLPPR4, FKBPL, PENK, ZDHHC17, VDAC1, SLC6A7, IGLON5, WDFY2, XAB2, PTP4A2, RPS18, COX7A2, ATP6V1F, AARS1, NDUFB5, SEPTIN11, SLC17A6, FKBP3, CYP46A1, STOML2, ETNK1, SNCB, CNTFR, ERGIC3, SH3GL2, PTPN9, CYTH2, CNOT2, PPP1R9A, ILF3, PDE4B, NOTCH2, PSMC6, FAM241B, TXNL4A, SCO2, MPP3, ATP5PD, TEF, NDUFA12, GABBR2, MICAL3, DDX39B, HMGA1, CROCC, LRRC4C, NHSL2, TLCD3B, RBMX2, MRPS22, FKBP1A, STX5, RPL22, PPP4C, CTDSPL2, CIC, IREB2, SLC25A22, PDE2A, GNAI2, CORO6, VWA5B1, NEDD8, TAF6, EXOC3, IPO9, CELF6, PLCD3, SBF1, BRINP3, RMDN3, RBM6, YDJC, PRICKLE2, NUDT10, NIPA1, LCLAT1, SRRM1, CPNE6, NMNAT2, UBXN6, GATAD2B, BTF3L4, MYADM, NUDCD3, HDAC3, PCSK1, BRD2, NSMF, PRKCSH, SIRPA, SFPQ, SLC8A1, CLTA, UBE2H, RPS8, PUM1, HNRNPH1, VAT1L, COL6A2, ICA1L, TENM1, ZYX, RCN1, LZTFL1, LMNB1, CLNS1A, TMEM9, SUCLA2, RPS9, SCN2B, CIRBP, NDUFS7, RBFOX3, HSPA5, C1QL3, ENAH, SH3GL3, PIP5K1C, PDXK, ATP5F1E, PURB, SMPD3, ATP5F1A, ANKRD34A, H2AC21, HTATSF1, KIF16B, ENO1, TSR2, UBE2K, GTF2F2, RAB1A, NAA25, MRPL22, LCMT1, CALCOCO1, ARHGAP22, CACNA1E, DCAF5, CNTNAP2, GOT1, LGI3, HCN2, MTUS2, NRP2, LRRC47, DCTN6, GIPC1, WASF1, RPLP2, SCG2, SETD3, EXOG, AHCY, GLS, EPHB6, IRGQ, GAK, PAM, BEGAIN, BECN1, DYNLL2, NDUFV1, RPL35, SDHB, PRKAR1B, DUSP3, CFAP91, SARNP, PLPPR3, TSLIG1, DGKQ, TMSB10, HSP90AB1, PGBD5, SLC17A8, PFN1, TPR, LMNB2, PPP2R5E, UCHL1, URB2, PPP2R2A, RPS21, HSPA1A, AAMP, PITPNM3, ACBD6, TBC1D17, SNTG1, PCDH8, N4BP1, ARFGAP1, CAPRIN1, HABP4, CERT1, ACTR1B, ZNF512, RNF214, RPL13, PPP1R14A, PPP1R1B, SLC17A7, MTX2, GOLGA3, UBE2Q1, GALNT9, AKAP8L, WBP4, VTI1B, NDUFV2, GCC1, PREPL, NDUFB10, CR1L, ATP7A, EMC4, PSMD3, RABEP1, H1-5, ANK3, COA3, PLCH2, CNTN3, FSD1, TAOK1, SYVN1, SPCS2, CUL2, TOR1A, SUSD5, CHN1, TMEM132A, ATP1A3, LARP1, KPNB1, PPP1R12C, ASB1, GGT7, SNW1, UBE2D2, RTCB, RAB3A, TLE3, TTBK1, CNNM2, AKAP5, PRKAR2B, C8A, SOD1, PI4KA, GRAMD1A, ST3GAL5, ATP6V1G1, RPH3A, SRSF10, SBNO1, ZC2HC1A, SELENOO, PPFIA2, PNPO, RAB4A, ERCC6, CDV3, PFDN5, SERBP1, UBXN2B, TBCB, PRKAG2, USP39, TNC, PRRC2A, SERGEF, RGMA, KIF3B, DPYSL5, VAPA, SYN3, CDH2, EXTL1, RELL2, STMN2, TBL1XR1, SEMA6A, PSMB5, CUL3, SH3PXD2A, SEPTIN7, PRKAB1, PMPCB, SAP18, TUBB2A, SPAG9, MTX1, TSPAN7, TMOD1, SF3B3, PSMD12, REEP1, PSMA2, CPM, BRD4, NT5M, ATP1B1, FAM120A, MIGA2, TMEM132B, CBX1, STRADB, LSAMP, CACNB1, MPC1, CNTN2, SIRT2, CPLX1, PDZRN3, HSPH1, UBE2N, SLC25A11, BAG6, CLVS2, SEPTIN3, YTHDF1, RNF20, WIPF3, LAMP5, ITIH5, BABAM1, MAGI1, PRP4K, DLGAP2, THRAP3, TTL, UGCG, ADCY7, DYNC1I1, PEX14, RPS27L, SLC25A10, CALR, EPS8, FBXL15, SLC8A2, PHOSPHO1, RPN2, SLC6A9, YES1, KRT6A, DAGLA, RBM27, RAB2A, ZFYVE19, ZNF207, BIN1, RAP1A, THBD, UBE2I, PAK3, ME3, RPL5, NUP54, SNRPB, COPS4, TBL3, SEC24C, LOXL1, PRMT1, NDFIP2, SEC24B, MAGOHB, NDRG1, MED23, RTN4RL2, FTL, PPP6R2, EIF4E, HNRNPUL2, MTA2, TRIM8, WBP2, ACOT13, RBM33, SPRYD3, TAMM41, ASNS, ANKRD24, NTPCR, PDE1A, SND1, HSD17B8, RANBP3, NAP1L4, PFDN1, ABHD3, PSME3IP1, SRA1, USF1, BRD3, SNX7, KRT18, PPIL1, PALM3, TSG101, DPP8, LNPEP, IMPDH1, TSGA10, CPSF7, TBC1D22B, HINT1, BCLAF1, EPN2, CRYZL1, PCDH10, ENDOD1, TSC22D2, NPEPPS, BNIP3, RIPOR1, PSPC1, FOLH1, ARHGAP35, EIF3I, RFESD, KANK3, CYB5R4, ABCA7, RPL7A, ATP5PB, EMD, MRPL18, WDR59, SMAP1, CNIH4, JPH4, ADGRL3, MRTFA, SYNCRIP, PABPC1, NID2, MRPS35, IGSF8, CDKN1B, NFIB, MICU3, PSMB1, GTF2A1, FMR1, KPNA6, GGT1, PRDX4, TSLIG3A, UPRT, UBA3, SCN1B, PRKAA2, ATL1, DCTPP1, NHP2, NUMBL, KRT76, ARPC4, GNAO1, SLC3A2, CCDC92, SIL1, CCDC134, COX6C, TMEM151A, NDUFA9, SYT7, APOO, BCL7A, ANKRD17, TGFBR3, GLS2, SESTD1, RPS23, NME1, YJU2, KLC1, CLDND1, FKBP4, SNRPE, PPP1R3F, PSIP1, MCU, BAALC, KCNK12, HRAS, ZCCHC7, SEMA3D, RPL3, PDK2, MEGF8, KCTD3, EXOSC4, HNRNPA3, MRPL30, SELENOT, DNAJB2, BRPF1, TSC22D1, NUDT3, EML1, KPNA4, CSNK2B, BPTF, MACROH2A2, TMPO, TSLIG3B, AP2A2, SMCHD1, MIB2, PLCB1, UBE2E1, ABCG2, ACYP1, GDPGP1, STX1B, PLPBP, MRPS21, NOS1, GRM7, MARCKS, GPC1, SLC2A5, IGF1R, COPRS, CGNL1, EIF2S1, GLRX5, RGS8, FLOT2, NDUFAF5, KBTBD8, RANGAP1, PCYT1B, CDH23, SREK1, PSMB6, EXOC7, CAMK2N1, TXNDC16, ROBO2, VCPKMT, UROS, RAB3GAP1, RBFOX2, SLTM, AFTPH, RAB22A, UQCRB, MGRN1, MORN4, TOP3B, BCKDHA, PTGDS, KIF3A, CCAR2, DLST, RPS3A, UBAC2, NAP1L5, PDE4A, EXOSC9, DENND4B, PSMA3, P2RY1, GPD1, PTK2B, WDR75, NEDD4L, PLXNA4, TOMM6, RASAL1, LDHB, PCNX3, UBE3A, KCNC3, MDGA2, TRIM3, FXYD6, ASTN1, SAP30BP, BBS7, FMNL3, CACNA2D1, RIOX2, MTCL3, TUBAL3, RAB8A, ADCYAP1, NAT10, PPM1E, FAF2, SUPT5H, BAG5, BRINP1, PRKCB, PKIG, NELL1, PHB1, POLR2E, OSCP1, TTC8, RAPGEF2, CDH13, ADAP1, CFDP1, REPS1, LRRFIP1, FAM171A2, IGF2R, RNMT, FTH1, AMFR, LARP4, WBP11, CACUL1, ACOT9, ATXN2L, PPP1R1A, DNAJB14, NUMA1, TPBG, ACAP2, NIT2, RAB35, ATF2, AGPAT1, FIP1L1, SCO1, PHF21A, MAPK1, BOD1L1, FA2H, PDCD5, PLS3, EFNB3, SRP19, YWHAE, DBN1, SNAP29, OXSM, UNC5B, RNF11, PLCL2, GRK2, ATP4A, CHMP2B, BANF1, MTPN, SRGAP2, GPM6A, CHD5, PRRC2B, NAP1L1, MYO5A, SNRPD2, TUBGCP6, FBXO22, TMOD2, SRRM2, RPAP3, PSMD9, NOAZFP, RAB15, LMTK3, LRFN3, ACHE, GMPPB, FRMPD3, AK5, TMEM229A, KCNJ11, KIT, AKAP12, LMBRD1, RAE1, SNX16, ABCC1, AMPH, DDX3X, SEZ6L, TPT1, GJC3, ATG101, HNRNPH2, TIAL1, NDUFA13, YWHAB, ADCY5, AHCTF1, XRN2, AKAP7, CLEC2L, CHAT, GSTP1, GBA2, PEX26, BRF1, DACH1, SOWAHC, PDHB, SRGAP3, FAM185A, CYGB, MICALL2, PCNT, NDUFA7, ICAM5, LYRM4, DNTTIP2, RHBDL3, GSKIP, NDUFA3, GAP43, ARPP19, AFDN, TCEA1, UCHL3, NFKBIB, ABRACL, CRY2, GRIPAP1, TMX4, PACS1, BSN, PANK4, DNAJB5, ALYREF, PPIE, SRSF1, YWHAZ, LAMA4, DPYSL2, RRAGD, PPM1H, SCN2A, CORO1B, CARNMT1, SEMA5A, KCNA1, PFDN4, EIPR1, SHTN1, MRS2, CLTC, SYNGAP1, SKP1, AFG3L2, STUB1, CRNKL1, SDK1, ANXA1, PSMB2, UMPS, TOMM34, CUL4A, PPM1G, SH3BGRL2, CACYBP, AGFG1, TRHDE, SCRN1, FRRS1L, CD34, TDG, SLMAP, PCIF1, PPP1R13B, CNTN1, MDP1, PPP2R1A, TUB, RPL4, MAP2K6, KIAA1217, GDPD1, CALD1, ADCY1, THEM6, RYR3, G3BP2, UBL4A, SLC25A3, PCID2, FAT3, KCND1, NPTN, LNPK, PTEN, FBXO28, NBEAL1, GABARAPL2, RBBP5, DNLZ, UBTF, ILK, MAPT, SRP54, LANCL1, RPS2, HNRNPR, MEF2C, STMN1, LIN7A, DNAJC6, RNPEP, DNAJB11, RBM5, EPB41L3, NME3, LARGE1, TTC39C, MAG, SRP68, CACNG8, PRPF18, TANGO2, EXOC8, CARMIL2, LAMA5, CUEDC2, NDUFS4, PDF, DNAJB12, NUMB, C2CD4C, RAP1B, NUCB2, CTNND2, PALM2AKAP2, RAD50, PNN, CDH18, GDPD5, KCNAB3, CNOT12, MYL9, SF3B4, FXYD1, GNAS, FAT4, PRKAR1A, RTN3, GCC2, GGA1, ARSA, EXOSC7, PRCC, ANTXR1, USP15, CRMP1, H1-4, GNG8, MIA2, KCTD10, EPS8L2, CAPZA1, DNAJB6, PRPF3, SUMO1, GATD3, NTRK3, SMARCA2, NCAM2, ANAPC5, PSMB3, L1CAM, NCK2, PDHA1, HCFC1, CD200, UBQLN1, RAB6B, PCDH7, U2AF1, PRKCE, ZFYVE9, KCNJ9, GGACT, OGFOD1, STK25, UBA1, CHGB, SLC2A3, PPCDC, NUP155, FBLL1, RAB5A, SNRPC, BRSK1, DPM1, CIAPIN1, ZC3H15, SUGT1, CYP51A1, EEIG1, DCAF1, ABCF1, RAC3, JAM3, SLC6A1, CLPP, SRR, NUCB1, TWF2, TENM2, NTMT1, TOP1, TUBB4A, ZHX1, RAVER1, MATN4, PRPF19, EIF4A3, HTRA2, REM2, ATP6V1D, CYTH3, PURA, PTPRN, SPRED3, IPCEF1, TRIM2, ASTN2, OTUD6B, CSPG4, MAP1B, ATP1A2, VCPIP1, GSG1L, ROCK2, TCOF1, UQCRFS1, CFL1, AZIN2, PSMC1, RPS24, DCTN2, PDK3, NDUFA6, KHDRBS2, ADAM11, KRT72, USP14, COQ5, API5, CTDP1, TPD52L2, CLTB, THOC5, SARS2, CENPV, TCTN2, PRUNE2, GNG3, EHD1, GANAB, ELAC1, MLST8, STX6, PSMD2, RPS6, TMEM201, RAB11FIP1, ATG13, RUVBL2, TSN, FGF13, SRSF6, ZDHHC5, SCLY, SPHK2, GFER, DYNC1LI1, ZFAND6, EPHB2, DHODH, VAMP1, ACTA1, CRYL1, RBM26, GALNT13, MRPS9, LRRC4, GRB2, LMNA, UNC5C, BMPR2, MDM4, PACSIN2, ZNF800, VBP1, PSMC3, COPS2, ZGPAT, ATP6V1E1, BUB3, TUFM, MLF2, SUCLG1, DAB2IP, WDR48, PCP4, PREP, SMARCA4, AMOT, RHOF, GMDS, DAD1, ZFYVE16, DDX23, TMEM109, RNF126, ARHGEF2, CSNK2A1, CNNM4, DYNC1H1, GAS7, PAG1, BRAP, USP10, TGFBR1, CPNE2, RSPRY1, EHD3, NDEL1, ARIH2, UCHL5, MOCS3, CHCHD3, CBR4, SPRY2, PDE1B, ACTN2, PVR, CNDP2, AP1B1, NECAB2, CXADR, NDUFAF7, AHDC1, APEX1, DHRS13, PIN4, OGDH, PDE10A, DAAM1, GSTM2, MYL4, R3HDM2, MTX3, DPYSL4, EPHA6, PGM2L1, LSM6, ARHGEF7, SLC6A17, POLR2A, PAM16, USP4, NMT1, CD2BP2, BRI3BP, PCDH9, IPO4, SARM1, MBLAC2, RCC1, APC2, SEC13, CNTN4, SLC22A23, CCDC177, STUM, ATP5MF, COBL, KIN, ACE, CORO1C, DNAJC5, CCDC9, G3BP1, NRN1, ADCY4, GPSM1, ZCCHC14, TMED10, DGKG, SPTBN4, SPTBN1, SATB2, TBC1D10B, SFR1, CKAP4, MRPS14, OPCML, ATP5F1B, TMEM132E, CTBP1, UQCRH, IGSF3, SPTBN2, SEMA4C, GRB7, SPIRE1, CCDC28B, PAK1IP1, COQ3, SF3A3, PSMD8, NCEH1, SGSM1, ARID2, MAP4K2, FLRT2, B3GAT3, MIA3, NCOA1, PCYT2, RAB11FIP5, OSGEPL1, C12orf57, IRF2BPL, NLGN2, CACNG2, SHISA6, KCNJ3, RPRD1A, SCRN3, EIF4B, LRRC4B, PAOX, CRTC1, MDH1, USP5, NAGK, ENO2, AP2A1, NAA30, TERF2, SPTB, SEPTIN9, CC2D2A, OXR1, GOT2, EEF1A2, HNRNPLL, METTL13, FDX2, OLFM1, ANO4, DHX15, COL4A6, ATP5MK, INPP1, HNRNPF, HOMER1, MBNL1, KBTBD11, GIGYF2, COPE, NACAD, APBA2, DLG2, MDH2, SPIRE2, PIP4K2B, NR2F6, EXOC6, ZFYVE28, EIF4H, PITPNA, TMEM94, YIPF1, VAPB, PPP1R11, SNAP47, HYOU1, CHMP6, TTC7B, PRPF39, AP2S1, CCNY, PPP3CB, PIGS, RBM15, TIMM10, SLC25A27, TTBK2, SWI5, PPFIA3, VAMP2, TPD52, ADD2, TTC1, CHGA, ANP32A, CCP110, HNRNPA1, KLC2, RPL10, MAT2A, CYRIB, NDUFAF3, TAB1, HMGB1, LBR, RRAS, TMEM121B, AIP, RXRB, CAP2, PCBP2, EEF1G, NCKAP1, GNAI1, CLIP1, STRAP, SLC6A13, PICK1, STK32C, TTC9C, BAIAP2, CRBN, MAGEL2, ERBB3, ATCAY, ATE1, DGKH, PFN2, CHPF2, SNRPB2, ATXN2, RAB9B, BTAF1, PRRC1, HEXIM1, KBTBD2, SCN1A, RAP1GAP2, PSMD4, CYB5B, PRELP, SPECC1, DPP4, STXBP2, KRAS, NFXL1, ELFN1, NOVA2, PRKACB, NDUFS1, PTPRT, PEX5L, UBAP2L, TMEM132D, FBXO38, REEP2, HDAC1, PA2G4, VGF, HMGCS2, NUDCD1, DIDO1, IGSF21, INA, PHF24, PPP1R12B, CPLX2, SH3GLB2, FEZ1, SF3B2, RAN, GSK3A, ITPA, SPRED2, NUDT4, BTBD17, MBOAT7, NOP56, PCMT1, CHN2, KIF13A, PTPRJ, SUB1, CDR2, RPSA, MMP15, TBCA, ANO3, EIF3B, NOVA1, EIF2S2, MRPL58, CBR1, SELENOS, NDUFAF1, GNB4, PPP1R12A, GOSR2, SH3YL1, SV2A, DLG3, BOLA2, MPP2, ELFN2, CLMP, LSM4, PSD, NDUFA1, COPS5, CCDC85C, VSNL1, ZNF385A, LRP8, ATP2B4, NSFL1C, CNTNAP1, COX6A1, COXFA4L2, NOP58, NOS1AP, THSD7A, DIRAS2, ACOT1, MBP, COX10, HERC3, SEC14L1, SGTB, TCEAL3, MME, LRRFIP2, SF3B5, CDADC1, KCNMB4, CAP1, IMPACT, GNAI3, HECW1, INTS1, PRPSAP2, TMEM87A, NDUFB3, METTL14, OTUB1, SDE2, GDA, RABL6, LPCAT4, ALDH3A1, DCAF7, BORCS7, SCG5, FXYD7, SLK, TBC1D23, GNG2, SLC25A32, EIF4A2, PACSIN3, ARMCX2, FMC1, PRR12, NDUFS3, GOLGA7, CSMD2, ADPRS, HAPLN4, LIPT2, FRMPD4, ILKAP, GPRIN1, RBM10, ARPC2, NEFL, SYNPO, NONO, SEMA4B, COL1A2, PCDH1, ARMC1, BSG, STX17, PPP3R1, PRKAB2, PRKCD, SLC25A12, HDGFL3, DSCAML1, HDGF, PRKCA, YARS1, CLPB, SMARCE1, HBS1L, NUDT21, ME2, NAPB, KLHDC3, RBM17, CSNK1G1, NRG1, PFKFB2, RALA, EPN1, UBE2Q2, CUL1, RPS6KA2, SCAI, UCK2, C1QB, PRMT7, CPSF6, DUS3L, SPRED1, SEZ6L2, TMED7, THYN1, B4GALNT1, CBX5, UNK, CELF1, TRAPPC14, DTNBP1, MRPS15, RAB14, ESCO1, MRGPRE, TMED8, LUC7L2, GTF2E1, CASKIN1, CHAC2, ADO, JOSD2, CANX, CADM3, RAD23B, DYNC1LI2, ABCE1, PPM1A, ZPR1, BRSK2, SCAMP3, LRP1B, CTTNBP2, RPS3, HPCAL1, PRPF6, NFASC, PAFAH1B1, CHP1, NUP214, PNCK, CEP170B, IFT81, NHERF2, ENTPD3, CAMK2N2, CHKB, NPAS2, UNC119, KBTBD7, RCAN1, APBA1, KMT2D, UTP25, ADCY9, LMTK2, C1QBP, MED9, EXOC6B, STRADA, DCTN1, SYN2, DKK3, CNTNAP4, LANCL2, YTHDC1, COPS3, GRIA4, ACAT2, EVL, PPP1R9B, ARFGAP2, EIF1, CEND1, DDX3Y, ATP6V1G2, SFXN3, DLG1, DNAJC16, PNOC, SYNGR1, RPL37A, SOS1, ALDOA, AHSA1, CFL2, SLCO1C1, MOB4, NDUFS6, PLCB4, RAC1, AP2B1, DTD1, EDC4, STRN3, UBE2D3, MYL12B, PRPF4, NRF1, SLC27A4, FLOT1, CNOT3, RAB1B, SYT5, PHYHIP, PDE7B, HNRNPC, COX7B, SIK3, ADAM10, NICN1, RPL8, MEPCE, MED22, ADARB1, KLHL29, PAK1, MTR, GSTCD, DHDDS, GABRB3, NOLC1, AGK, LASP1, ENSA, NR2F1, FRAS1, PITPNB, PPP6C, MRPL24, MVB12B, DPM3, MDGA1, TPPP, PDCD10, MTIF2, TREX1, ATP6V1C1, CACNB4, BCAS2, GAA, PPP2CA, FBL, PCGF6, SIGMAR1, HINT2, TSPYL4, DDB1, ATP2B1, PSMB7, EMILIN2, H1-2, RGS17, COX4I1, MMP17, ERP29, UBA2, CDC5L, GABARAPL1, ZC3H14, DIXDC1, GMFB, NIPSNAP2, PSMD6, CADM2, MRPS7, SF3A1, CHMP4B, AK4, DENND5B, NYAP2, ADCY6, BRAF, WDR13, SYNRG, VPS13B, CLVS1, CTNNA2, CPB2, STX1A, ARGLU1, KCND2, HMGB3, STIP1, CCDC124, CSTF1, CKM, COQ7, GDAP1, STX16, SNX15, WDR44, TBR1, EEF1B2
Column: ADVS-12-2409318-s002.xlsb-TableS21-Unnamed_16

Genes (186): MAGED1, PRNP, PTPRK, ACVR1, PKP4, GLG1, THG1L, BTRC, AHI1, NQO2, AMPD2, BBS9, RNF41, GPRC5B, MYG1, CPQ, ANXA7, BCR, GPATCH11, TRRAP, EPDR1, SLC39A11, DDR1, DCAF8, PITHD1, RNF25, AHNAK2, M6PR, RPA1, PPIH, CDC42BPB, PLEKHB1, TMX3, NCBP3, ATRN, STAU1, XPO5, CCT4, KLHL11, TGFBI, GDI2, PDIA6, DRAP1, ZMYM3, MICOS13, PTPRU, PCDHGB1, SPART, POMT1, EIF3C, PEX1, FAM162A, COX7A2L, EZH1, SIPA1, MOAP1, DNAH5, CYBC1, COG4, FUBP3, CELSR2, FAM81A, SIRT3, PDPR, YRDC, DHRS7B, KANSL2, EVI2A, DCLK2, BLTP1, TM9SF2, EIF2B4, ACCS, FBXW5, ARHGAP32, CAVIN1, ATG14, POLR1E, XPO6, SIPA1L2, CLSTN3, MB, GIT2, WDFY1, ZMYND11, UCK1, BLTP3B, CALU, TRMT6, CSDE1, POLR2H, ARHGAP39, KCNT1, GSPT1, RPS20, DDX21, NUP93, HCLS1, HOOK3, CDC42BPA, RNF181, SLC26A6, HAGH, COPS8, VPS26C, ITGA3, DYRK1B, ARFGEF1, TUT4, ANKRD46, ATP1B2, LIG1, PPP1R21, ENTPD6, PGM1, GART, POMGNT1, GJC2, AMOTL2, NDNF, USP29, CHMP1A, RPL31, PEX2, AKTIP, MAPDA, CACNA1G, FLRT1, ARCN1, PATJ, PBDC1, FBLN5, NWD1, RPUSD2, CCDC50, NEK7, ADGRB3, FAIM2, REEP3, FXR1, IFT57, GCK, STX18, AVEN, GPKOW, GMEB2, ALAS1, CDK11B, APOH, HK1, SLITRK5, PTPMT1, TMEM222, IFT22, KPNA3, PBX1, RPS27A, MTFR1L, ADCY2, SEMA6D, NPLOC4, NUDT2, AFAP1, FOCAD, SUN2, ATP13A1, NIT1, JCAD, FUT8, USP48, MOB3B, TTLL12, CTU2, MYH11, CFAP300, CHEK1, ACAP3, CIBAR1, SRP72, NELFA, PPFIA1, DLGAP1, ABRAXAS2, AKAP9, PELI1, PCDHGC5
Column: ADVS-12-2409318-s002.xlsb-TableS21-Unnamed_17

Genes (56): ACAD10, TRAPPC6B, DYNLL1, TMEM177, USP9Y, TOMM40L, VIPAS39, SPAG1, CD81, MCTS1, RPL34, DKC1, MCAT, GRM1, GRSF1, CDC42, GABRA4, EBPL, NDRG3, GAR1, PGAM5, RETREG2, GNB1, UNC5A, MAP2K3, UBL3, KCNA4, PNPLA8, VPS13A, TAF15, NDUFV3, ERBB4, PIGO, ACP1, GRM5, NUP88, NUDT8, AP1S2, PIK3R1, TIMM13, VPS37A, SLC23A2, GRID2IP, MTHFD1L, FBXO9, CHD3, UEVLD, GTF3C4, CFAP20, TNPO2, MRPL21, NTRK2, CCDC22, SLC29A1, VTA1, TRAPPC4
Column: ADVS-12-2409318-s002.xlsb-TableS21-Unnamed_18

Genes (52): KCNIP3, ATRX, COL12A1, MICOS10, CHRNA4, TBK1, SHH, ZFYVE28, ARPP19, SLC16A7, SYT1, HSPA8, RAD18, KCNK2, PCDH18, RB1, BRD3, TERF2IP, MYO16, GSPT1, RIMBP2, PDHX, TSC1, RANBP2, THOC2, ATXN1L, TFIP11, CTNND1, LIMK1, EHBP1, EPHA3, FBN1, CAMK2D, ARHGAP26, MTUS2, LETM1, AGAP2, WDFY3, PCCB, BLTP1, MAIP1, VWA1, CHD8, PIK3CA, UBAC1, RASGRP1, ADGRL1, TUBGCP5, STAMBPL1, SLC12A6, MYO18A, DAAM2
Column: ADVS-12-2409318-s002.xlsb-TableS22-Tabel_S22_List_of_proteins_in_the_modules_from_WGCNA_for_microglia

Genes (233): CDR2, IARS2, CD200, RPAP3, DENND3, KCNA2, ERLIN1, MIEF1, CAMK2A, BTBD17, ERH, ATP6V1F, SYT12, RBL2, HDGFL3, SCN1B, ADRA1B, DBT, KIAA1217, ABR, SNAP91, TTC39C, MTFR1L, THY1, SIK3, DNAJC6, DAPK1, PDE10A, ARMCX2, PFKL, PLCXD3, CNTNAP2, ENO2, AMPH, ANK3, CTH, ANKRD63, KCNIP4, ACVR1C, ACSS2, TCAF1, DNAJA2, HPCAL1, TPD52L1, SLC25A46, KLHL3, AKR1E2, PHYKPL, CAMK2B, PTGFRN, CACTIN, PLEKHG1, CSNK2A1, PITPNM2, WDR26, LRRK2, CFL2, IRS2, CLIP2, TSPAN2, GLCCI1, NDUFC2, AIP, RAB3A, ERC1, EPHA7, ADAP1, MB21D2, PANK4, CADM2, COL1A2, ME3, PRKAB2, ZNRD2, ATG16L1, RASGRP2, INPP5F, DYNC1LI2, CDC42BPB, BIN1, NRF1, FRRS1L, STRADB, TTYH2, CPNE4, KCNJ3, TTC9, MAST3, EXOC3, PGM2L1, NF1, IQSEC3, DNAJB6, ALG2, WARS1, CKM, NDUFAF7, SYN2, TRIM2, LAMA2, PSD3, DYNC1LI1, DOCK3, LANCL3, VSNL1, SLC15A2, TACC1, GRIA3, FIG4, MSH2, MAP2K7, HDDC3, TGFBR3, AMN1, SLC6A11, ELMOD1, DAPK3, HPCA, SUGT1, NRCAM, MAP7D2, CCDC92, DES, NDUFB11, KIDINS220, HACE1, CSNK2A2, GIGYF1, NIF3L1, SKIC3, SLC2A5, ARGLU1, AFG3L2, SAMD14, HSPD1, RIPOR2, CD47, PHOSPHO1, VCPKMT, CALCOCO1, TBCEL, PGK1, COPS6, MAP2K1, ILDR2, RAF1, ZC2HC1A, VDAC3, EMB, PHB2, TMEM119, ARHGAP39, DNAJA1, TBC1D20, BLTP3A, SUCLG1, PRKCA, CDH10, SH3GL2, YKT6, ATG2A, MICU1, EML1, DNAJB1, CROCC, DEPTOR, ATP5F1C, CLASP1, DIP2C, MCM2, PRKACB, SHROOM4, TOMM70, PXMP4, VAPA, PCMT1, ATP5F1A, SLC7A8, LARP6, LSAMP, LANCL1, TUFM, RAB3C, ARHGAP44, NDOR1, HCN1, EPHB3, DPP6, ADAM23, NCS1, SLC1A1, CISD1, WNK2, ADGRF5, DZANK1, PPP2R5E, RALA, GABRA1, NRBF2, MAP4K2, SLC25A12, RIC8B, PLA2G6, VSTM2B, MDH1, ACO2, LMNB1, SUSD2, CALB2, GNAI1, CARS2, DIRAS2, LZTS1, ATP6V1B2, PPP3CB, RAB35, PDE4B, GPRASP1, DGKQ, TPM2, NETO1, ITPKA, CARMIL3, MTG2, SNX25, STK39, MYL4, FBXO31, BOK, NCOA3, PIK3R2, TANGO6, ENO1
Column: ADVS-12-2409318-s002.xlsb-TableS22-Unnamed_1

Genes (202): AXIN1, GSN, GLRX, CYB5A, RNF149, PSMB5, GALM, COMMD8, LSM6, CDC123, NPAS2, MRPS9, PITRM1, RRAS, TOMM40, DHRS11, CDC50A, PLPP3, TAX1BP3, MRRF, TLE3, VPS18, ACOT2, LLGL1, MTAP, PPP1R14A, PMPCA, AIFM1, RPS6KA3, KRT6A, BCAS1, JAM3, MAP4, SLC38A3, DTNBP1, SRRM1, LSM4, SNTA1, NEK6, OGFOD3, SEC31A, GCLM, MBNL1, UBE2O, ACOT1, CA14, RPS8, HMGB3, RHOBTB3, KCNE5, NACA, ALDH9A1, CSDE1, SLC25A10, GTPBP2, MECR, EARS2, PI4KB, TKT, SRSF4, JAK3, MFN1, LIAS, PRPF4, LDAH, ZDHHC17, PCDHGA4, ETFDH, EIF1AX, ACYP2, PRPF19, HNRNPU, GPD1L, PFN1, AACS, TTLL12, TMEM106B, DDX39B, DST, EVL, RECQL, CAPRIN1, ME1, SIL1, CLPTM1L, LGI3, MTX2, TMEM87A, AKR7A2, KRT17, CROCC2, RPS27A, MAGOHB, UXS1, NUDT4, RHOF, SECISBP2, THOP1, GLUD1, ARHGAP22, SEPTIN2, DDAH2, SSU72, RAB1B, TMED4, TUBB2B, CTDSP1, TOX4, SYNM, ANK2, SDSL, CERS2, RABEPK, IFIT1, ISOC1, SLC33A1, HNRNPH2, MKNK1, OSGEP, SNRNP40, PTBP1, SPCS2, RAB24, QDPR, LSM14A, AK3, PAK2, SMARCA4, PSMB10, PLEKHO2, ADH5, EIF4A1, EEF1D, THEMIS2, NOP58, CCDC186, FBLL1, RASSF2, LACC1, TXNRD1, FOXRED1, PUM3, NARS1, NPAS3, ARPIN, BTBD9, PARN, RABAC1, SLC44A1, PBXIP1, ATOX1, KBTBD7, FUCA2, GAS6, TMSB10, PSMA7, GHDC, CNPY2, NIPSNAP2, DECR2, CSTF2, NUB1, RARS1, RPL30, ENY2, KRT76, BORCS6, GPALPP1, FIS1, FKBP3, NHERF2, CAPZB, GPX4, CMBL, FCHO1, NDUFS3, RPS3A, SRPRB, FAM91A1, MED22, PYCR2, CAMK1G, AHCYL1, RAB3B, KRT16, INTS1, POR, MCRIP1, FAM50B, ARF4, POLR2D, RPL4, FBXO6, ZW10, EEIG1, CAP1, RPSA, STT3B, RCN1, H2AZ2, KCNJ4, ZFAND6
Column: ADVS-12-2409318-s002.xlsb-TableS22-Unnamed_2

Genes (384): TXNRD2, PPP1R8, ADD3, BDH2, CARNS1, HPF1, CTSL, HCCS, FAM120A, ANKH, HSPA2, HCAR2, NUDT5, PDXDC1, NUP58, SYT5, HADH, PLOD3, ZNF800, ILK, ZFR, DPP9, SEC14L1, TF, ATP6V0A2, S100A6, LRP1, PALD1, SDC4, CCDC134, RDX, TOM1, GOLGA1, S100A1, SRSF1, SMCO3, FLNA, ERMN, ACSBG1, CPNE8, DARS1, BAG1, LIG3, CCDC9, TARS1, PTRH2, KLHL11, NCOA5, APLP1, EIF2S1, RPS6KA2, LSP1, PRRC2C, GABPB2, UCHL3, PGD, LUC7L2, IGBP1, RPRD1B, LGALS9, SUN2, SLC26A6, ACSF2, MYH14, CNPY3, PNN, ACSL3, NOLC1, DCTN5, CAPN2, RAB6A, MTDH, TUBB6, ERO1A, TXNL1, CCZ1, FABP5, MIER1, ALDH16A1, DHX29, POMGNT1, MAGT1, EXOSC7, GORASP2, F5, UBR5, SLC1A3, SRSF6, GSTM2, NOMO1, UBA7, SART3, ABCC3, TNKS, NCLN, ATP9A, PRKCSH, PIP4P1, TUT4, COPG1, UGDH, PRPS2, HCLS1, PMM2, CAV1, COL6A1, PPP1R35, CTNNA1, CCT8, NTRK2, NUP155, TRIL, MRPS21, EFHD2, TJP1, SNRPG, CAPZA1, ITGB1, SBNO1, MYLK, FARP2, WDR83, RPN1, DBR1, BIN2, LTA4H, CRTC3, C1QTNF4, LAMP1, PPP4R2, FHOD1, PABPC4, MPZL1, RRAGD, ARL8A, ENTPD5, ERAP1, ETNK1, CHD7, NHLRC2, IKBIP, EPRS1, FBXW11, LRP8, FCER1G, GPD2, ZPR1, GJA1, HIP1, ARHGEF26, HSP90B1, IFT27, CYBC1, NT5C1A, HYI, OPLAH, DHRS4, GLIPR2, RPL18, PA2G4, HAAO, ADRM1, PSMB8, HDGFL2, NDRG2, TSC22D4, SORBS1, QKI, MLEC, LIN7C, RAB7A, PTGR2, MLH1, TRAP1, NUCB1, SUB1, SLC4A2, NUCB2, ARHGAP30, FCHO2, MON1A, CLDN11, MAN1A2, PHGDH, AS3MT, COPB2, NCAN, SELENBP1, HK3, SLC22A17, PGM1, GNL3, YWHAE, SNX17, DCK, ZDHHC13, PPP2R1B, CPT1A, ADK, LPL, ABCE1, SUPT5H, ROCK1, LSM14B, FNTB, RPL31, JAK1, AMDHD2, TMEM9B, RTF1, VPS26A, RAPGEF3, COASY, RPL12, CR1L, SNAP23, CNN3, UPF1, DAGLB, ALDOC, SHOC2, GANAB, RNF40, SYNGR1, SARDH, METAP2, SIPA1, LGMN, STOM, ABCA3, ARSA, TAOK3, POLR2B, DIS3, CD300LF, MAP1S, CLSTN3, GOLPH3L, PATL1, PLCD1, MOB3B, LAP3, SLC6A17, MAVS, ARHGEF40, SLC2A8, PDCD11, CST3, HNRNPUL1, PREX1, BCAS2, MOB1B, EDIL3, PCIF1, RBM39, APPL2, STRAP, ACADM, ASAP3, POSTN, NIT2, S100A13, SORL1, FUBP3, STX18, NADK2, SLITRK5, GBP4, UBA2, ABCD4, CIC, CYB5R3, ARHGEF10, R3HCC1, GOLPH3, PPP1R37, WDFY4, ECHS1, WASHC3, VARS1, APOBR, CNDP2, TOP1, TMEM143, CFH, CC2D1B, CORO1B, PRPF39, SLC6A15, ACAT2, TIPE2, RBM10, ERGIC3, PARVA, ELAC2, LGALS3BP, HK2, SERINC1, FUS, MYO1C, PPM1G, HMOX1, LARP4, GMIP, ARHGAP25, ANXA3, ALYREF, SLC1A4, ENGASE, APLP2, SNRPD2, PSME3, FMNL3, CARNMT1, GTF2E1, PAOX, FSD1, DEPDC5, GDI2, KNDC1, UBA5, TRAF2, EXOSC2, CCAR1, MESD, BORCS5, WNK1, PODXL, AP3B1, DHX9, SND1, COG4, RBM6, NPNT, ATL3, RENBP, FAM120C, TMEM63C, PRRC1, TMLHE, SLC37A2, TULP3, FBXW5, FERMT2, LCP1, BBOX1, HNRNPK, FHL1, SNRNP70, ACAD8, GCC1, SLC7A2, ARL8B, CDKN2AIP, BRF1, MBNL2, GNAS, PTPN12, DNM2, SNX33, ARHGDIB, RCBTB2, AHNAK, CELSR2, SPTA1, REEP3, ASH2L, FMR1, RRBP1, SPCS3, UBTF, MYG1, SNX4, ACADSB, VPS26C, NUCLEOLIN, NDUFV1, MTARC2, ITM2B, TLN1, CACNB4, ARFGEF3, C1QB, WDR6
Column: ADVS-12-2409318-s002.xlsb-TableS22-Unnamed_3

Genes (289): EFL1, TCEAL5, SEC24C, ANPEP, NDRG3, IKBKG, C2CD2L, CACNB3, INTS7, ZZEF1, RSPH4A, CDH23, PSMD1, PSMD11, PPP2R5C, MMUT, ASTN1, SDK1, GUCY1A1, DMTN, DNPEP, PBRM1, POLR3A, PPIP5K2, UQCRH, LZTS3, NDUFAF5, METTL3, AMER2, ISYNA1, SMAD9, AKAP12, USP48, MAP4K3, KCNB2, LPIN1, ARID1A, DYNLL1, XPC, CPLX2, VPS54, ETNPPL, PNPO, EXOC7, CCT3, GRK6, SNRPD3, PLCH2, AIDA, ALS2, BRCC3, MARS2, L2HGDH, DDI2, SF3A1, SLC4A4, RPS7, PLXNA2, SLC39A7, CCNY, GID4, SNRPD1, HSPA4, GOLGA5, CCT4, ARHGAP6, KCNJ6, USP47, PAIP1, TMPO, CAMK4, MAP6, NOL4, POP4, DGAT1, HNRNPLL, ERCC3, GCAT, TNPO2, MIGA2, CACNA1C, SLC13A4, ATP11A, SMARCC2, PSMB6, AFF4, PITPNC1, RPS14, SLC16A1, DYNLL2, PHF24, TRNAU1AP, COL6A2, USP4, ADGRB2, KLC2, ARHGAP32, TOM1L2, USP14, ATP2B4, PSMD3, SESTD1, HMGN5, CYB5R1, DIDO1, BOD1L1, PSMA3, ALDH7A1, IFT22, RUVBL1, ZC3H18, PGM3, SH3BGRL3, PDXP, SH2D5, SLC20A2, SLC4A7, SYNRG, ZDHHC5, ADSS2, CTNNA3, NLGN3, HOMER2, CPLX1, RASGRF2, GOLGA3, DENND10, CPEB1, SSH1, MDP1, GHITM, GFM2, TMX3, INSR, FAM8A1, GYS1, UBR2, PRKAR2B, HGS, BRD3OS, MYO1G, DBN1, NSMCE1, SERBP1, PTPRF, U2AF1, WDR44, PCBP1, NLGN1, PITPNM1, SBF1, PITPNM3, USP32, CUL4A, STX5, PRKAR1A, VPS35, PPFIA1, RBM25, DCAF5, PACSIN1, CNNM3, GNL1, GPM6B, FGD3, TSPAN7, SF1, ARHGAP21, CAMSAP3, PTPN11, IMPACT, CDH2, HMGA1, NCBP2, PRKCE, FER, BASP1, DNAJC21, NECTIN3, FASTKD4, PTPRS, SAFB, MRPL43, PRPF38B, STX16, ADAM11, SRRT, PSMD2, CYRIB, SLC23A2, OXCT1, THNSL1, MLIP, RAC1, APOA4, PPM1F, SPRED1, EDC4, LRP1B, ACTR10, AGBL4, NRXN1, PIK3R5, KHNYN, OCIAD1, RC3H2, MTMR10, GNAI2, PDPR, TCEAL3, DENND4C, KRT18, GMPPA, TRAPPC12, HPCAL4, SOS2, PPP1R3G, GTF3C3, UFL1, PCP4, SLC10A4, OSBPL8, PTPRU, RPGR, FUT8, ACAP2, FAM135B, CDC5L, GATAD2B, LARS2, LAMTOR1, FKBP5, FAM234B, EIF2B4, EPB41L4B, STX1A, PRRT2, SWAP70, DCTN2, YY1, UBE2Q2, RIPOR1, SPHKAP, CTU2, TAMALIN, LRRC47, SNW1, GPRIN3, MYADM, FKBP8, MARCKS, CLIC6, C8A, PGP, IL1RAPL1, DPP4, LNPEP, ALPL, FAM193A, SHROOM2, ATP2C1, PLEKHA1, OGFR, FXYD6, SFPQ, PAFAH1B1, CAMKK1, PEX13, SETD3, KBTBD11, LCMT1, CCDC120, NCOR1, OLFM2, SAP30BP, TMX2, WDR1, SCG5, DIAPH2, PDHB, PTPRZ1, CCDC22, CDV3, UBQLN1, HK1, HACL2, MEPCE, ARFGAP1, ADPGK
Column: ADVS-12-2409318-s002.xlsb-TableS22-Unnamed_4

Genes (125): TIMM10B, NUDT9, CRIP2, PCMTD2, M6PR, SYPL1, TBC1D16, EBPL, ALG14, LARP1, CPQ, SPART, DNMT1, SFR1, TIMM9, APBA2, ENSA, NUAK1, MAEA, KHDRBS1, PSD, TSLIG3B, SCAMP4, PCYT2, CTCF, COPG2, TOMM6, SLC39A6, COMTD1, NCOA1, BLMH, SPRYD7, PPIL1, APOO, SEMA7A, CLGN, GLRX3, NDUFA7, SST, BTBD8, DUSP28, CD151, FBXO21, NDUFAF2, ERLEC1, NFS1, SLAIN1, DENR, TPM3, INPP4B, GCK, ALDH4A1, ARL2BP, FBXO7, PRKAA1, FBL, AHCY, NDUFV3, GIPC1, NDUFB4, OLA1, NIPAL3, VDAC1, PPA1, XPNPEP2, CHM, BOLA2, NMT1, YWHAG, DNAH6, SNCA, NDUFA5, CEP170B, GUK1, CAMLG, GRIN2D, POU3F1, ZFYVE9, GPS1, MAPK11, SRP72, SHTN1, EVI5, PRICKLE1, PIGQ, SELENOW, SEH1L, SRPK2, LYSMD2, PIK3CB, POLR2A, MFHAS1, SLC25A18, CS, PPP2R2B, SON, CRTAC1, FN3K, CHD5, GGT1, PLLP, SLC25A3, FGD4, CELF3, PUM1, ZNF622, RABEP2, PSMB7, FAM76A, ABCB9, PIGN, SRP19, MARCKSL1, SMARCC1, MTMR12, GMFB, SDHB, CMPK1, TOMM20, TALDO1, ARMCX4, PITPNA, TFB2M, ATP6V1H, USP33
Column: ADVS-12-2409318-s002.xlsb-TableS22-Unnamed_5

Paper: PMC12120748 (part 7 of 10)
